Paper: PMC10919743
Gene lists read by software from the paper's tables and supplementary files (Rummagene). Names were converted to human gene symbols, whatever the organism studied; row order is not kept.

Column: NarraJ-3-e217.nxml-Table_1-Gene
Genes (10): ADGRG6 AJAP1 BCL2 BNC2 CDH13 LBX1 MAGI1 MEIS1 PAX1 TNIK
